Source: Rummagene, which extracts columns of genes from supplementary tables. Genes are given as human symbols even where the study used another organism, and not in the table's order.

Genes (14): APP AQP1 ARF1 COPZ1 DOT1L MT2A MTIF3 PSMB5 RSL1D1 SLC25A5 SLC25A51 SLC7A5 STK11 TKT
Column: mmc2.txt--gene
Caption: Multimedia component 2

Paper: PMC10196797
